Paper: PMC12881226
Gene lists read by software from the paper's tables and supplementary files (Rummagene). Names were converted to human gene symbols, whatever the organism studied; row order is not kept.

Column: 43657_2025_229_MOESM3_ESM.xlsx-S8-Trait
Genes (193): ZNF652, ENDOG, TMEM182, SF3B2, SRMS, RAD50, IL1R2, UQCRQ, PPP1R1B, ATP5F1B, TPD52L3, IL5, DAXX, GDPGP1, ORMDL3, ITGB8, GPA33, PHLDB1, BAZ2A, HLA-DQB2, EIF1AD, IKZF1, TMEM106C, WIPF2, OR10AD1, GSAP, TM4SF20, MIEN1, PCDHGA8, TASOR2, HLA-DQA1, TOB2, S100A10, ABHD16B, RAG2, IL18R1, BRD2, LCE2C, OTULINL, PCDHB13, SLC27A4, TAC3, RFC1, HLA-DRB1, CS, B3GNT6, HLA-DPB1, CRYBG1, PSMB8, ARAP3, NXPH4, ZPBP2, DAW1, SPRY4, HLA-DPA1, UGT3A2, TRIM15, MIP, TCHHL1, CEBPA, CISD2, TIGD3, RTN4RL1, GATA3, FAM117A, MANBA, LTK, ERBB2, DEXI, HLA-A, LINGO4, GDF11, TREH, CHRNA4, CATSPER1, CD247, SLC25A2, RAPGEF3, SST, HLA-DQB1, SLC9A4, ATP1B3, OR10P1, SMAD3, ATP10B, PCDHGB6, RSBN1L, PRIM1, PPT2, FOXO1, LIN9, NADK2, COL11A2, RPS26, PCDHB7, WDR81, RYBP, KIF5A, PCDHGA10, LCE2B, OIP5, SOX18, DOLK, FRMD8, SDR9C7, LDLRAD3, SAMD10, HLA-DOA, IFT46, SLC25A46, HLA-DQA2, RAPGEFL1, PA2G4, ZBED8, QRSL1, FBH1, MAP4K4, IQGAP1, DIAPH1, B3GALT4, MED1, TMEM232, IL23A, CEBPG, GSDMB, TLE3, GNGT2, ZBTB39, ZNF774, ABCB5, SLC2A4RG, AFF4, TTC36, KYNU, UBP1, SCYL1, TRIM71, CTSW, IL33R, GAL3ST2, CRYAB, TIMELESS, POU2F1, SLC7A9, PCDH12, IL1R1, CCDC184, NHERF4, PGAP3, NFATC2, ZFYVE26, LRP1, DYNLT2B, MYO1C, PRM3, GLB1, TLR1, PCDHB14, ZC3H10, GSDMA, PNMT, C1QTNF2, INPP5K, VPS33B, PAK2, ATG4B, GPSM3, LIME1, TSLP, EHBP1L1, IDH2, SERPINF2, RCSD1, SLU7, GNPDA1, AP5B1, PCDHGC3, UVRAG, FURIN, THRA, FNDC11, CLEC16A, HLA-DOB, NEUROD2, MEI1, CAMK4, SART1, STAT2, CHP1, HLA-DRA, ATP5MG, SOWAHA, TFDP2

Column: 43657_2025_229_MOESM3_ESM.xlsx-S9-Gene
Genes (127): GNGT2, ARAP3, HLA-A, PCDHGB6, PRIM1, SAMD10, DAW1, B3GALT4, GATA3, EIF1AD, CTSW, DYNLT2B, MIP, FURIN, ZNF652, HLA-DOB, BRD2, RCSD1, RAD50, RAPGEF3, IL18R1, CRYBG1, RPS26, NDUFAF1, FBH1, POLR3H, CHP1, FRMD8, TASOR2, SLU7, ORMDL3, LIME1, SPRY4, IL1R2, IL33R, TEF, KYNU, HLA-DQB2, OIP5, COL11A2, KIF5A, ATP10B, NHERF4, GPSM3, SOWAHA, GSDMA, S100A10, TRIM71, SLC2A4RG, ZBED8, TMEM106C, CEBPG, CATSPER1, RAG2, HLA-DQB1, LCE2C, ZBTB39, PMM1, INPP5K, UGT3A2, HLA-DOA, PPT2, TAC3, GNPDA1, ABHD16B, HLA-DPB1, CCDC184, RSBN1L, FOXO1, PPP1R1B, LIN9, PCDHGC3, CLEC16A, ENDOG, LDLRAD3, LCE2B, AP5B1, EHBP1L1, NDFIP1, GAL3ST2, RAD51B, SLC9A4, ZNF774, TREH, PGAP3, OVOL1, PRM3, TMEM182, DOLK, GSDMB, GPA33, PHLDB1, CXCR5, HLA-DRB1, SRMS, ABCB5, CS, HLA-DPA1, HLA-DQA1, HLA-DQA2, RYBP, IQGAP1, NXPH4, PCDHGA10, PCDHB13, CD247, TOB2, SIK2, MANBA, MEI1, RFC1, DEXI, OTULINL, IDH2, SLC25A46, TSLP, IL23A, ATP5MG, PPP2R1B, BAZ2A, LTK, GSAP, AFF4, PAK2, SDR9C7, OR10AD1, PCDHGA8

Column: 43657_2025_229_MOESM3_ESM.xlsx-S10-Gene
Genes (75): GAL3ST2, GNGT2, B3GALT4, GNPDA1, GATA3, DAW1, GPSM3, MANBA, HLA-DQB1, RFC1, HLA-DOB, IL33R, NXPH4, OIP5, ZNF652, TREH, TOB2, PHLDB1, IL1R2, RPS26, EIF1AD, SPRY4, RSBN1L, CTSW, ATP5MG, TRIM71, ARAP3, ZBTB39, ZBED8, DYNLT2B, LDLRAD3, INPP5K, KIF5A, AFF4, SLC25A46, PRIM1, TMEM106C, PAK2, PPT2, SLU7, PCDHGC3, IL18R1, CHP1, TAC3, OTULINL, RAPGEF3, RYBP, ZNF774, NHERF4, KYNU, FURIN, GSDMB, RAD50, AP5B1, FRMD8, DOLK, CRYBG1, PPP1R1B, BAZ2A, MEI1, TMEM182, CATSPER1, IDH2, LIME1, CS, OR10AD1, HLA-DRB1, IL23A, SRMS, RCSD1, SDR9C7, LIN9, S100A10, PGAP3, IQGAP1

Column: 43657_2025_229_MOESM3_ESM.xlsx-S11-Gene
Genes (111): KYNU, BAZ2A, HLA-DOA, FRMD8, AFF4, IL33R, CS, PCDHB13, EIF1AD, DYNLT2B, ABCB5, NHERF4, TMEM106C, OTULINL, PCDHGC3, GSDMB, ORMDL3, SOWAHA, CCDC184, RAG2, OR10AD1, KIF5A, ENDOG, ARAP3, ATP10B, IL23A, TREH, TOB2, AP5B1, ZBED8, B3GALT4, RSBN1L, SPRY4, NXPH4, IQGAP1, ZNF774, GNPDA1, SLC25A46, RCSD1, TASOR2, HLA-DQA2, PHLDB1, LIN9, PGAP3, INPP5K, SLC2A4RG, IL18R1, DOLK, SLU7, DEXI, ZBTB39, HLA-DQB2, HLA-DPB1, UGT3A2, HLA-DQB1, RAD50, LDLRAD3, BRD2, CRYBG1, CHP1, GNGT2, GPSM3, RFC1, CLEC16A, OIP5, CATSPER1, RPS26, GPA33, RAPGEF3, LTK, SLC9A4, PCDHGA8, PCDHGA10, DAW1, HLA-DPA1, ATP5MG, GSAP, EHBP1L1, IDH2, GAL3ST2, CEBPG, RYBP, COL11A2, MANBA, PAK2, PPT2, ZNF652, IL1R2, SAMD10, GATA3, HLA-DRB1, HLA-DOB, CTSW, HLA-A, TMEM182, FBH1, TAC3, MEI1, SRMS, SDR9C7, PPP1R1B, LIME1, CD247, TSLP, TRIM71, GSDMA, S100A10, PCDHGB6, HLA-DQA1, FURIN, PRIM1
